Paper: PMC6929177
Gene lists read by software from the paper's tables and supplementary files (Rummagene). Names were converted to human gene symbols, whatever the organism studied; row order is not kept.

Column: sensors-19-05212.nxml--Class_Symbol
Caption: coefficients, calculated based on AE signals, corresponding to various source signals, was applied. In **Table 2**  Number of samples applied for the learning/validation/testing processPDNO (other)C1C2C3C4C5C6C7C8
Genes (6): C2 C7 C5 C6 C3 C4A
